Paper: PMC11456867
Source: Rummagene, which extracts columns of genes from supplementary tables. Genes are given as human symbols even where the study used another organism, and not in the table's order.

Column: mmc3.xlsx-Sheet1-Mapped_Genes
Genes (263): DPYSL3, EPN3, PATJ, RPS6KA1, UTP14C, PRKD3, PPP2R1B, RAB11FIP2, ALDH1L2, CYP4A22, CYP2C19, ACTG1, GLUD2, ATP1A3, GK, IRF2BP2, DEFA1, DDX3Y, CAMKK1, C4B, ZDHHC8, IPCEF1, CETN1, WNK2, CYP2A13, TUBA1B, ZFP36L1, PARD3, MAP2K1, MARK3, ARAF, MBNL2, PRDX2, G3BP2, ADH1C, CHCHD2, RPL10L, ABR, PRKAR1B, PGAM4, TAGLN3, ERC2, ADSS1, RPLP1, POM121, RAB6B, CNKSR3, CTAGE1, CYP2E1, IREB2, RBMXL1, RRAGD, RNF2, STAT5A, CYFIP2, RAB1B, CYP4F3, ZEB1, SULT1A2, GNB4, HCK, CBS, EIF1AY, TIAL1, LMNB2, ACSL3, HPCAL1, HSP90AA1, RCAN1, ATP6V1G2, CBX1, MID2, TNS3, STK24, CYP2D7, RAP1B, PAK3, PHKA1, AKR1B15, GSTA5, MT1HL1, PLGLB1, USP6, PAPOLA, LILRB2, PAK6, ARHGEF6, ARPP21, CUL4B, HBD, NUTM2G, TLN2, DTNB, CCNYL1, EIF2S3B, OSBP2, BRAF, KSR2, ACSM2A, PABPC3, ZNF391, HNRNPA1L2, WASHC2C, FOXA3, RGPD5, PSMA8, GSTA2, PRDM16, PGAM2, MTSS2, PTPRS, ZNF365, RASA4, RAB2A, TAF1, RGPD4, MAPK8, PRKCG, MAP2K6, PDPK1, RBMS3, PDE8B, UBE2Q2, STRN, CDK16, PCBP3, ABL2, PTP4A1, ACACA, HSP90AB1, DNMT3B, CYP2A7, MTCL2, NOMO2, TMCC2, CDK3, GFPT2, STMN2, HBG1, LILRB1, HNRNPH2, CAD, RPL3L, ATP2A1, ACTR3B, PMS2, GSK3B, MEX3B, PPM1A, SMAD1, FLRT1, GEM, CDK11A, SLC4A10, FBP2, PGK2, RPL26L1, HFE, PRKAA2, PPFIA4, HMGCS1, RBM4B, AKR7L, SEC14L6, PABPC4, H1-3, STK4, PAGE2B, BHMT2, KIF21B, CADPS, ANKHD1, NUDT11, SETSIP, PAK1, TRA2B, RASSF4, YY1AP1, MYH14, DHFR2, HNRNPR, PCYT1B, HIPK1, EPB41L1, ADH1A, ADH1B, HDAC9, PPP4R3B, FOXO6, PKN1, ZFHX4, LRRC1, CFHR1, MYL6B, CBR3, NAV3, USF2, YES1, PHF8, RPS6KA6, AHCYL1, REPS2, FRMD7, NIN, DIP2A, KAT6B, SAFB2, AKR1C2, EIF5AL1, PLXNA2, RASAL2, UBQLN4, FYN, EPB41L3, HSPH1, EIF1B, DDX19B, PPP1R2B, EIF3C, MOB1B, PCDHB13, USP9Y, AKR1C3, KRT75, FAM171A2, KCNAB1, BRSK1, SEC14L3, STK26, FLNC, ZXDB, DYRK1B, ATP2A3, RPS27L, CTNNA2, LLGL1, ACTN1, ARF1, CLIP2, TPM1, HNRNPF, ARPP19, DDTL, DYRK4, PDHA2, SOX6, MINK1, CCZ1, NUMBL, PDZD4, CKMT2, DLG2, NSUN5, KALRN, KIF4B, ZC3H11B, HCAR3, ADD2, ERCC6, IQGAP1, POU2F3, CSTF2, HSPA1B

Column: mmc5.xlsx-Sheet1-Gene_Symbol
Genes (49): SMC2, CDK1, COA7, GPATCH4, VCAN, KIF23, MDK, MSI1, PCNA, FABP5, MSTO1, SULT1C2, SQSTM1, PYCR1, ASNS, JTB, SCAMP3, ACSL4, IGF2BP3, ROBO1, MCM2, TFRC, PEG10, MCM4, LAMA4, PLVAP, MSH6, MAGED2, PARP1, HKDC1, RACGAP1, FEN1, LAMB1, RFC4, PODXL, MCM6, UBD, MTHFD1L, ATAD2, CPD, CEP131, HELLS, MCM3, MKI67, MCM7, JMJD6, SMC4, PYCR2, MCM5
